Source: Rummagene, which extracts columns of genes from supplementary tables. Genes are given as human symbols even where the study used another organism, and not in the table's order.

Genes (7): PDCD4, MAP1B, GIGYF2, ANLN, MKI67, VIM, TGFB1I1
Column: parasite-31-23.nxml-Table_2-Gene_name

Paper: PMC11101204
